Paper: PMC10711489
Gene lists read by software from the paper's tables and supplementary files (Rummagene). Names were converted to human gene symbols, whatever the organism studied; row order is not kept.

Column: mmc5.xlsx-Sheet1-Geneid
Caption: Multimedia component 5
Genes (2171): AAMDC, AARS1, AASDHPPT, ABCA1, ABCA13, ABCB1, ABCD3, ABCE1, ABCG2, ABHD15, ABHD17B, ABI3BP, ABITRAM, ABRAXAS2, ABTB2, ACACA, ACADM, ACAT2, ACE2, ACOT11, ACSL3, ACSL4, ACSL5, ACSM3, ACTA2, ACTBL2, ACTC1, ACVRL1, ADAMTS15, ADAMTS4, ADD3, ADGRB1, ADGRB2, ADGRD1, ADM, ADM2, ADORA2A, ADPRHL1, AFAP1L2, AFDN, AGFG2, AGPAT1, AGPS, AGTPBP1, AHCTF1, AHI1, AHNAK, AK7, AKAP11, AKAP9, AKR1B10, ALDH1A1, ALDH1A3, ALDH1L2, ALDH4A1, ALG13, ALG5, ALMS1, ALOX15, ALOXE3, ALPI, AMD1, AMDHD1, AMDHD2, AMIGO2, AMPD3, AMY2B, ANAPC1, ANAPC4, ANGPTL2, ANGPTL4, ANGPTL6, ANK1, ANK2, ANKRD1, ANKRD12, ANKRD2, ANKRD24, ANKRD26, ANKRD33B, ANKRD34A, ANKRD36, ANKRD36B, ANKRD36C, ANKS1B, ANLN, ANOS1, ANP32A, ANTXR1, ANXA1, ANXA3, AOX1, AP1S1, AP3M1, APAF1, APBB1, APC, APLF, APLP1, APOBEC3A, APOBEC3B, APOBEC3C, APOBEC3D, APOBR, APOE, APOL1, APOL2, APOL6, AQP1, AQR, ARB2A, ARFGAP3, ARFGEF1, ARHGAP12, ARHGAP18, ARHGAP21, ARHGAP27, ARHGAP31, ARHGAP42, ARHGAP44, ARHGAP5, ARID2, ARID4A, ARK2C, ARL4C, ARL6IP1, ARNT2, ARRDC4, ARVCF, ASB9, ASH1L, ASH2L, ASNS, ASNSD1, ASPM, ASS1, ASTN2, ATAD2, ATE1, ATF1, ATF2, ATF3, ATF4, ATG2B, ATG9B, ATM, ATOH8, ATP10D, ATP1A3, ATP1B3, ATP2B1, ATP5PB, ATP6V0E1, ATP8B1, ATR, ATRX, ATXN3, AZI2, B3GALT4, B3GNT9, B4GALNT1, B4GAT1, BAHD1, BANK1, BATF3, BAX, BAZ1A, BAZ2B, BBOF1, BBS10, BBS9, BBX, BCAM, BCAR1, BCCIP, BCL2L15, BCLAF1, BCLAF1P2, BCORL1, BDP1, BEST3, BFSP1, BHLHE41, BICDL1, BID, BIK, BIRC2, BIRC6, BIRC7, BLOC1S6, BLTP1, BMF, BMS1, BNIP3L, BOD1L1, BORA, BPHL, BPTF, BRCA1, BRCA2, BRCC3, BRD10, BRI3BP, BRIX1, BRWD1, BRWD3, BSND, BTF3L4, BTG2, BTG3, BTN2A2, BTN3A1, BTN3A3, BZW1, C11orf65, C12orf75, C14orf39, C15orf62, C17orf100, C17orf58, C1GALT1C1L, C1QL4, C1QTNF1, C1R, C1S, C2CD4C, C3, C3orf52, C4A, C4B, C4BPB, C5, C5orf22, C5orf63, C6orf163, C8orf58, C8orf82, C9orf153, CABP7, CACNA1A, CACNA1G, CACNB2, CALCOCO1, CALHM3, CALM3, CALML4, CALML6, CAMK2A, CAMSAP2, CANT1, CAPN5, CAPRIN1, CARD16, CARD6, CARMIL2, CARNS1, CARS1, CASK, CASP1, CASP10, CASP8AP2, CAST, CASTOR2, CATSPER1, CAVIN2, CBFB, CBS, CBX3, CBX6, CBX7, CCAR1, CCDC112, CCDC122, CCDC126, CCDC136, CCDC141, CCDC146, CCDC15, CCDC169, CCDC169-SOHLH2, CCDC171, CCDC18, CCDC186, CCDC190, CCDC191, CCDC66, CCDC68, CCDC82, CCDC85A, CCDC88A, CCDC91, CCDC92, CCN1, CCND3, CCNH, CCNJL, CCNP, CCP110, CCPG1, CD163L1, CD22, CD276, CD2AP, CD46, CD55, CD68, CDC16, CDC25A, CDC27, CDC42BPA, CDC42BPB, CDC42BPG, CDC42EP3, CDCP1, CDK6, CDKN1A, CDKN2D, CDRT4, CDT1, CEACAM1, CEBPD, CEBPG, CEBPZ, CEL, CEMP1, CENPC, CENPE, CENPF, CENPU, CENPW, CEP112, CEP128, CEP135, CEP152, CEP162, CEP170, CEP290, CEP295, CEP350, CEP57, CEP63, CEP70, CEP83, CEP95, CERCAM, CERK, CES3, CETN2, CFAP263, CFAP44, CFAP45, CFAP53, CFAP97, CFB, CFH, CFI, CFTR, CGN, CHAC1, CHD1, CHD5, CHD9, CHL1, CHM, CHML, CHRD, CHRM4, CHRNA10, CHST6, CHST7, CIMAP1C, CIMIP5, CIRSR, CISH, CIT, CITED2, CKAP2L, CKAP5, CKMT1A, CKMT1B, CLCNKA, CLDN4, CLEC2D, CLGN, CLIP1, CLK4, CLMP, CLOCK, CLUL1, CLVS1, CMYA5, CNGB1, CNOT1, CNOT2, CNTFR, CNTN5, CNTRL, COBLL1, COG6, COL11A1, COL11A2, COL16A1, COL17A1, COL21A1, COL24A1, COL27A1, COL28A1, COL3A1, COL4A6, COL5A2, COL5A3, COL6A2, COL8A1, COL9A2, COMMD8, COPB1, COPS2, COPS8, CORO6, COX11, COX14, COXFA4L2, CPA4, CPAMD8, CPAP, CPEB4, CPED1, CPLANE1, CPQ, CPS1, CPSF2, CPVL, CRABP2, CRACDL, CRB2, CREB3L1, CREB3L2, CREB3L3, CREB5, CRELD1, CRELD2, CRLF2, CRNKL1, CRPPA, CRYAB, CRYBG2, CRYBG3, CSE1L, CSF1, CSF1R, CSGALNACT2, CSNK1G3, CSRNP1, CSTF3, CTH, CTSC, CTSS, CTSV, CUL2, CUL5, CWC22, CWF19L2, CXCL11, CXCL8, CXCR4, CXorf51A, CYB561D1, CYB5R2, CYBC1, CYFIP2, CYGB, CYP1A1, CYP24A1, CYP26B1, CYP51A1, CYTH4, CYTIP, DAPP1, DCBLD1, DCK, DCLRE1A, DCP1B, DDAH1, DDIT3, DDR1, DDR2, DDX1, DDX10, DDX18, DDX21, DDX3X, DDX46, DDX50, DDX59, DDX60L, DEDD2, DEGS1, DEK, DEMA1, DENND2D, DENND4A, DENND4C, DEPDC1, DEPDC7, DERL3, DES, DGAT2, DGKI, DHCR7, DHX29, DHX36, DHX57, DICER1, DIO2, DIPK2A, DIS3, DISC1, DKK1, DKK3, DLD, DLG2, DLG4, DLGAP5, DLL4, DLX2, DMD, DMTF1, DMXL1, DMXL2, DNAAF4, DNAH1, DNAH17, DNAI4, DNAJB11, DNAJC10, DNAJC13, DNAJC15, DNAJC16, DNAJC2, DNAJC3, DNM1L, DNM3, DNTTIP2, DOCK11, DOCK4, DOCK5, DOCK7, DOP1A, DORIP1, DPF1, DPF3, DPPA2, DRC12, DRGX, DSC3, DSP, DST, DTX2, DUSP1, DUSP18, DUSP2, DUSP23, DUSP5, DUSP8, DYNC2H1, DYNC2I1, DYNLT2, DYRK1B, DYSF, DZIP3, E2F2, EBI3, EBPL, ECHDC1, ECM1, ECM2, ECPAS, ECT2, EDA2R, EDC3, EDIL3, EDN2, EEA1, EEF1A2, EEIG1, EEIG2, EEPD1, EFCAB12, EFEMP2, EFNA1, EFNB2, EFR3B, EGLN3, EGR2, EGR3, EHBP1, EHD1, EIF2A, EIF2S2, EIF3A, EIF4EBP2, EIF4G3, EIF5, EIF5B, ELAPOR1, ELK4, ELMOD2, EMC2, EMC4, EMILIN1, EML5, EMX2, EN1, ENOX2, ENTPD1, ENTREP1, EPB41L4A, EPB41L5, EPDR1, EPN3, EPRS1, ERCC6L2, ERFE, ERICH3, ERMARD, ERRFI1, ESCO1, ESD, ESF1, ESPL1, ESR2, ETAA1, ETNK2, EVA1A, EVA1B, EXOSC8, EXOSC9, EXPH5, EYA3, F3, FABP6, FADS1, FAF1, FAM107B, FAM111B, FAM114A1, FAM114A2, FAM13C, FAM167B, FAM171A2, FAM174A, FAM184A, FAM187A, FAM204A, FAM219A, FAM222A, FAM234B, FAM25A, FAM53B, FAM76B, FAM78A, FAM86B1, FAM86B2, FAM89B, FANCI, FAR1, FAR2, FARSB, FAT1, FAXC, FBLN5, FBXL4, FBXO2, FBXO25, FBXO4, FBXO44, FBXO6, FBXW8, FCMR, FDX2, FDXR, FER, FGF11, FGF12, FGF7, FIBCD1, FKBP7, FKTN, FLNC, FMC1-LUC7L2, FMN1, FNBP4, FNDC3A, FPGT-TNNI3K, FRA10AC1, FRMD3, FRMD8, FRS2, FRYL, FSIP2, FUCA1, FURIN, FXYD3, FYB1, FZD1, FZD5, FZD6, FZD8, FZD9, G2E3, GABBR2, GADD45B, GALNT1, GALNT13, GALNT18, GALNTL6, GANAB, GAREM2, GAS2L1, GATA5, GATA6, GBP1, GBP2, GBP3, GCC2, GCNA, GCNT3, GDA, GDF15, GDF6, GDI2, GDPD5, GFPT1, GGCT, GGPS1, GHDC, GID4, GIN1, GINM1, GJA3, GLDN, GLIPR2, GLIS1, GLS2, GLTPD2, GLYCTK, GMIP, GNA13, GNG11, GNGT1, GNL3, GNPDA1, GOLGA4, GOLGA5, GOLGA6L2, GOLGA6L7, GOLGA7B, GOLGA8G, GOLGA8H, GOLGA8M, GOLGB1, GP1BB, GPAM, GPAT3, GPC5, GPD1L, GPM6B, GPNMB, GPR135, GPR137C, GPR17, GPR3, GPR37, GPR39, GPR87, GPRASP2, GPRC5C, GPRC5D, GPRIN1, GPX8, GRB10, GREB1, GRIK1, GRIN3B, GRIP2, GRK3, GRK4, GSDMD, GSN, GSTO2, GTPBP10, GUCY1A2, H1-0, H2AC25, H2AC6, H2AZ2, H2BC12, H2BC9, H4C14, H4C8, H4C9, HACD2, HAP1, HAS2, HAUS6, HBEGF, HCN3, HDHD3, HEATR1, HEATR5A, HECTD1, HEG1, HELZ2, HERC1, HERPUD1, HES1, HES6, HHAT, HHIPL2, HIC1, HIF1A, HIVEP1, HIVEP3, HLA-B, HLCS, HLTF, HMCN1, HMGA2, HMGXB3, HMMR, HMOX1, HNRNPH1, HOXA1, HOXD9, HPCAL4, HPGD, HROB, HS6ST1, HSD17B14, HSD3B7, HSH2D, HSP90AA1, HSP90B1, HSPA1A, HSPA1B, HSPA1L, HSPA2, HSPA4L, HSPA5, HSPA6, HSPA9, HTR1D, HUWE1, HYAL2, HYOU1, IARS1, IBTK, ICAM1, ICE2, ID2, ID3, IDE, IDH2, IDNK, IER3, IER5, IFFO2, IFI27, IFI27L1, IFI27L2, IFI44, IFI6, IFIH1, IFIT1, IFIT2, IFIT3, IFNAR2, IFNGR2, IFT38, IFT80, IFT81, IFT88, IFTAP, IGF1, IGF2, IGFLR1, IGIP, IGSF9B, IKBKE, IL17RE, IL1R1, IL1RAP, IL22RA1, IL23A, IL2RG, IL32, IL33, IL4R, IL6, IL6R, IL6ST, IL7R, IMPACT, INHBB, INHBE, INKA1, INPP4B, INPP5D, IQCN, IQGAP1, IQGAP2, IRAK1BP1, IRAK2, IRF1, IRF2, IRF5, IRF9, ISG15, ISG20, ISL1, ITGA5, ITGAM, ITGB2, ITGB3, ITGBL1, ITPKA, ITPR1, ITPR2, JMJD1C, JMY, JOSD2, JRKL, JUN, JUNB, KALRN, KANTR, KAT14, KAT6A, KAT6B, KCNAB1, KCND1, KCNG3, KCNH3, KCNJ12, KCNK3, KCNMB4, KCNQ2, KCTD11, KCTD20, KIAA0232, KIAA0586, KIAA0825, KIAA1191, KICS2, KIDINS220, KIF14, KIF15, KIF18A, KIF1A, KIF20B, KIF21A, KIF27, KIF3C, KIF5B, KIZ, KLB, KLC3, KLF12, KLHDC3, KLHDC7A, KLHL13, KLHL25, KLHL31, KLLN, KLRC2, KLRG1, KMT2A, KMT2C, KMT2E, KNL1, KNTC1, KPNA3, KPNA5, KPNA7, KRCC1, KRT15, KRT16, KRT17, KRT86, KRT9, KTN1, KYNU, LAMA4, LAMC2, LANCL1, LARP4, LARP7, LARS1, LATS2, LBH, LBX2, LCA5L, LCORL, LCP1, LCTL, LDAH, LDB3, LDHB, LGALS3BP, LGALS8, LGALS9B, LGALS9C, LHX1, LHX2, LIFR, LIG4, LIPH, LMAN1, LMBR1L, LMO7, LMOD1, LMX1B, LNP1, LNPEP, LONRF1, LPP, LRBA, LRFN3, LRG1, LRP2BP, LRPPRC, LRRC20, LRRC38, LRRC49, LRRC8A, LRRCC1, LRRD1, LRRFIP1, LRRIQ1, LSAMP, LTN1, LTV1, LUC7L2, LUZP2, LYPD1, LYPD3, LYPLA2, LYRM9, LYSMD3, LZTFL1, M6PR, MACF1, MAFB, MAGEA2, MAGEA2B, MAGEB6, MAMLD1, MAN1A1, MAN2A1, MANEA, MANF, MAP1B, MAP1S, MAP2K3, MAP3K9, MAP6D1, MAP7D2, MAP7D3, MAPK11, MAPK6, MAPK8IP2, MAPKBP1, MAPRE3, MARCKSL1, MARCOL, MARK4, MAST1, MAST3, MAST4, MAT2B, MATR3, MB, MBNL1, MBNL2, MBNL3, MCOLN1, MCRIP1, MDGA1, MDK, MECOM, MED13, MELTF, MEOX1, MET, METAP2, METTL15, MEX3A, MEX3B, MFGE8, MFSD2A, MGA, MIA2, MIA3, MICA, MICAL2, MICB, MIEF2, MIER2, MINAR1, MINDY1, MIPOL1, MIS18BP1, MKI67, MKLN1, MLC1, MLH3, MMACHC, MMD, MMGT1, MMP1, MMP13, MMP19, MMP7, MNS1, MNX1, MOCOS, MOSPD2, MPC1, MPHOSPH10, MPHOSPH9, MPP2, MPZ, MPZL2, MRE11, MREG, MRPL39, MRPL9, MRPS31, MRTFB, MSL3B, MSX2, MT-ND3, MT-ND5, MT-ND6, MTDH, MTHFD1L, MTIF2, MTMR7, MTOR, MTPN, MTREX, MTUS2, MTX3, MUC12, MUC16, MUC5B, MUCL3, MX1, MYBL2, MYCBP2, MYCL, MYCN, MYD88, MYEOV, MYH13, MYH14, MYH15, MYH2, MYH3, MYL9, MYLIP, MYO16, MYO18B, MYO1A, MYO1G, MYO7B, MYO9A, MYOM1, MYOM3, MYORG, MYOZ1, MYPN, N4BP2, N4BP2L2, NAA35, NACA, NACAD, NACC2, NALCN, NARS1, NATD1, NAV3, NBAS, NBN, NCALD, NCAPG, NCF2, NCOA2, NCOR1, NCS1, NDNF, NDUFAF4, NECTIN1, NECTIN4, NEK1, NEK10, NEMF, NES, NEXN, NFE2, NFE2L2, NFE2L3, NFKBID, NFKBIE, NFXL1, NHERF4, NHS, NIBAN1, NIN, NIPBL, NIPSNAP2, NIT2, NKAIN4, NKAP, NKD1, NKIRAS1, NKTR, NKX2-1, NLN, NLRX1, NMD3, NME7, NME9, NNMT, NOCT, NOL4L, NOL8, NOLC1, NOP58, NOSTRIN, NPAT, NPB, NPHS1, NPIPB6, NPNT, NPR3, NPTXR, NR1D2, NRAP, NRGN, NRIP1, NRIP3, NSD1, NSRP1, NSUN2, NSUN3, NT5DC4, NTN1, NUAK2, NUBPL, NUCB2, NUCKS1, NUP107, NUP155, NUP205, NUP54, NUPR1, NUTM2A, NXT2, NYAP1, OASL, OAZ3, OBI1, OBSL1, ODAD1, ODF2L, OGT, OLFML2B, ONECUT2, OPA1, OPN1SW, ORC3, OSBPL8, OSGIN1, OSR2, OSTM1, OTOF, OTUD1, OTUD4, OTUD6B, OTULINL, OXCT2, P2RX1, P2RX4, P2RX5, P2RX6, P2RY2, P4HA1, PACRGL, PADI1, PAEP, PAG1, PAICS, PAK4, PAK6, PALB2, PALM3, PANX2, PAPPA2, PAPSS2, PAQR3, PARP10, PARP9, PAX8, PBRM1, PBXIP1, PCDH9, PCDHB13, PCDHB14, PCDHB16, PCED1B, PCF11, PCGF5, PCK2, PCM1, PCP2, PDE10A, PDE1A, PDE1C, PDE3A, PDE4C, PDE4D, PDE7B, PDGFB, PDGFC, PDGFRB, PDK3, PDS5A, PDS5B, PDXP, PDZD2, PDZD4, PDZK1, PDZK1IP1, PEDS1, PEG10, PEX6, PFKFB3, PGAP6, PGCKA1, PGF, PGGT1B, PGM3, PGM5, PHACTR3, PHC3, PHETA1, PHF10, PHF14, PHF3, PHGDH, PHIP, PHKB, PHLDA2, PHLDA3, PHLDB2, PHYHIP, PI3, PIBF1, PIDD1, PIF1, PIGA, PIGF, PIK3C2A, PIK3C3, PIK3CA, PIK3CD, PIK3IP1, PIK3R3, PIKFYVE, PIP5KL1, PIR, PIWIL2, PJA1, PJA2, PKD1L2, PKD2, PKIG, PKN2, PLA1A, PLA2G15, PLA2G4C, PLAAT2, PLAAT4, PLAT, PLAU, PLB1, PLCB1, PLCH1, PLEKHA4, PLEKHB1, PLEKHG4B, PLEKHO1, PLEKHO2, PLK2, PLK4, PLPP3, PLPPR2, PLPPR4, PLRG1, PLS3, PLSCR4, PMEPA1, PML, PMS1, PNN, PNPLA8, POLA1, POLD4, POLR3B, POLR3G, POP1, POT1, PPARGC1A, PPFIBP2, PPIG, PPIP5K2, PPM1D, PPM1H, PPM1K, PPM1N, PPP1R14C, PPP1R37, PPP1R3B, PPP1R3F, PPP1R3G, PPP1R9A, PPP2R3C, PPP4R3B, PPWD1, PRAG1, PRAME, PRDM6, PRDX1, PRELID3B, PREPL, PRG4, PRKAA2, PRKCE, PRKD1, PRKDC, PRMT3, PROB1, PROC, PROCA1, PROCR, PROM2, PRPF18, PRPF40A, PRRC2C, PRRG4, PRRX2, PRSS12, PRSS22, PRSS36, PRTG, PSAT1, PSG4, PSKH1, PSMB9, PSME4, PSPH, PSTPIP2, PTBP2, PTBP3, PTCD2, PTER, PTGER4, PTGES, PTGES3L, PTGS2, PTHLH, PTN, PTP4A1, PTP4A2, PTPN11, PTPN12, PTPN13, PTPN4, PTPRM, PTPRR, PUM3, PUS7L, PYCR1, PYROXD1, QKI, QNG1, QPRT, QSER1, QTMAN, R3HDM1, RAB11FIP5, RAB13, RAB15, RAB17, RAB27B, RAB30, RAB3A, RAB3GAP2, RAB3IP, RAB40A, RAB4B, RAB7B, RABGGTB, RABL2A, RAD1, RAD21, RAD50, RAET1L, RALGPS2, RANBP2, RANBP6, RAP1GDS1, RAPGEF2, RAPGEF6, RARRES2, RARS1, RASA1, RASD1, RASGEF1B, RASGRF1, RASGRP3, RASSF9, RB1CC1, RBAK, RBBP6, RBBP8, RBL1, RBM20, RBM24, RBM27, RBM38, RBM41, RBM44, RBM8A, RBP4, RBPJ, RBPMS2, RC3H2, RCC1, RECQL, REEP5, REL, RELB, RELL2, RELT, REM2, RENBP, RESF1, REV3L, REXO1, RFX7, RFXAP, RGPD2, RGPD3, RGPD5, RGPD6, RGPD8, RGS12, RGS14, RGS2, RGS22, RGS5, RGS9, RGS9BP, RHBDD1, RHBDF1, RHBDL2, RHBDL3, RHEBL1, RHOQ, RICTOR, RIF1, RILP, RIMBP3, RIMBP3B, RIMOC1, RIMS1, RIOK2, RIOX2, RIPK2, RIPK4, RNASEL, RND1, RNF150, RNF182, RNF19A, RNF32, RNF43, RNF6, RNPC3, ROBO1, ROCK1, ROCK2, ROR1, RP1L1, RPAP2, RPAP3, RPGR, RPGRIP1L, RPRD1A, RPRD2, RRM2, RTBDN, RTKN2, RTN2, RTN4IP1, RUNDC3A, RUNX2, RUSC1, RUSC2, RWDD2A, RWDD2B, RXYLT1, RYR2, S100A2, S1PR1, S1PR2, SACK1B, SAMD15, SAMD5, SAMD9, SAP30L, SASS6, SCAF11, SCAMP5, SCAPER, SCARA3, SCART1, SCD, SCFD1, SCLT1, SCN1B, SCYL2, SDAD1, SDC3, SDC4, SDR16C5, SEC14L4, SEC24D, SEC31A, SEC31B, SEC63, SECISBP2, SECTM1, SEL1L, SELENOP, SELENOW, SELPLG, SEMA3A, SEMA4F, SEMA6B, SEMA7A, SENP1, SENP6, SENP7, SEPSECS, SERINC2, SERPINA1, SERPINE1, SERPINE2, SESN1, SET, SETD2, SETDB2, SETX, SF3B1, SGK2, SGMS2, SGO2, SGPP2, SH2B2, SH3BP1, SH3TC2, SH3YL1, SHC4, SHFL, SHH, SHISA4, SHOC2, SHOX2, SIPA1, SKIC3, SLC10A7, SLC12A7, SLC12A8, SLC13A4, SLC16A12, SLC16A14, SLC16A7, SLC25A23, SLC25A4, SLC26A1, SLC26A11, SLC27A4, SLC2A3, SLC2A5, SLC2A6, SLC2A8, SLC30A4-AS1, SLC30A9, SLC35D2, SLC35G6, SLC37A1, SLC38A1, SLC38A2, SLC3A1, SLC43A2, SLC44A3, SLC45A1, SLC45A3, SLC4A11, SLC4A5, SLC51B, SLC5A10, SLC61A1, SLC6A12, SLC6A17, SLC6A7, SLC6A9, SLC7A11, SLC7A2, SLC7A8, SLC9A3, SLF1, SLFN12, SLFN5, SLIT2, SLK, SLTM, SMAD2, SMAD5, SMAD6, SMAGP, SMARCA1, SMARCAD1, SMARCC1, SMARCE1, SMC1B, SMC2, SMC3, SMC4, SMC5, SMC6, SMCHD1, SMG1, SMPD1, SMPD3, SNAI1, SNCG, SNED1, SNORC, SNX13, SNX6, SOCS1, SORBS1, SORBS2, SOS1, SOS2, SOX17, SOX2, SP110, SP140L, SP3, SP5, SP6, SP9, SPEG, SPEN, SPHK1, SPIN2A, SPIN2B, SPINK1, SPINK13, SPINK5, SPINT1, SPMIP8, SPOCD1, SPOCK1, SPOCK2, SPRY2, SPRY4, SPTBN5, SQLE, SQOR, SRBD1, SREK1, SRP72, SRRM3, SSR1, SSTR5, STAC3, STAG1, STAG2, STAMBP, STAP2, STARD10, STARD4, STC1, STING1, STMN3, STOML1, STRA6, STRIP2, STT3B, STX11, STXBP3, STXBP4, STXBP5L, STXBP6, SUGCT, SULF1, SULT1A2, SULT1A3, SUPT16H, SUSD6, SUZ12, SVEP1, SVOPL, SYCP2, SYN2, SYNC, SYNE1, SYNE2, SYNGR1, SYNJ2, SYT1, SYTL2, TAF1D, TAF9B, TAGLN, TAOK1, TAOK2, TAP1, TARS1, TASOR, TASOR2, TAX1BP1, TBC1D10A, TBC1D13, TBC1D15, TBC1D31, TBC1D5, TBC1D8B, TBCEL, TBX2, TBX20, TCEA1, TCF12, TCN1, TCN2, TCP10L, TCP11L2, TDRD3, TEAD1, TEK, TENM2, TENT2, TENT5B, TET2, TEX9, TFAP2A, TFPI, TFPI2, TFRC, TGFA, TGFB3, TGFBI, THAP2, THBD, THBS1, THNSL1, THOC1, THOC2, THSD1, TICAM1, TIFA, TIGD1, TIGD3, TIMP2, TIMP4, TINAGL1, TINCR, TJP1, TLE1, TLR4, TM4SF1, TMC8, TMCC2, TMEM101, TMEM102, TMEM106B, TMEM121, TMEM132A, TMEM143, TMEM144, TMEM14A, TMEM151A, TMEM156, TMEM160, TMEM265, TMEM266, TMEM39A, TMEM40, TMEM45A, TMEM52B, TMEM62, TMIE, TMT1A, TNFRSF10C, TNFRSF11A, TNFRSF11B, TNFRSF13C, TNFRSF14, TNFRSF1B, TNFRSF21, TNFRSF9, TNFSF14, TNFSF15, TNFSF9, TNIP3, TOM1L1, TOP2A, TOP2B, TOPBP1, TOR2A, TOR4A, TOX, TP53I11, TP53I13, TP53I3, TP73, TPP2, TPR, TPST1, TPST2, TRA2B, TRAF1, TRANK1, TRAPPC1, TRDMT1, TRIB3, TRIM15, TRIM21, TRIM22, TRIM23, TRIM24, TRIM34, TRIM36, TRIM54, TRIM59, TRIM6-TRIM34, TRIM62, TRIM66, TRIML2, TRIP11, TRMT10C, TRNP1, TSC22D4, TSGA10, TSPAN1, TSPAN10, TSPAN12, TSPAN33, TSPAN8, TTC12, TTC27, TTC3, TTC39A, TTC9, TTK, TTN, TUBB2A, TUBB2B, TUBB4A, TUBGCP5, TUFT1, TUG1, TUSC2, TUT7, TXNIP, TXNRD3, U2SURP, UACA, UBA7, UBASH3B, UBD, UBE2D3, UBLCP1, UBR1, UBR5, UBTD1, UFL1, UGDH, UGGT1, UGGT2, UNC13A, UNC13B, UNKL, UPF2, UPF3B, UPP1, USF3, USH1C, USO1, USP1, USP15, USP16, USP18, USP2, USP24, USP25, USP34, USP45, USP47, USP53, USP8, USP9X, USPL1, UTP20, UTP23, UTRN, VAMP7, VAMP8, VAV3, VEGFC, VMA12, VPS13A, VPS13B, VPS13C, VPS13D, VPS18, VPS35, VPS50, VRK2, VSIR, VTN, VWA1, VWA8, WAC, WARS1, WASHC4, WASHC5, WBP2, WBP4, WDHD1, WDR19, WDR35, WDR81, WFS1, WNT11, WNT9A, WRN, WWP2, XPNPEP1, XPOT, XRN1, YAE1, YARS1, YPEL2, YPEL3, YTHDC2, YWHAZ, YY2, ZBED2, ZBED6, ZBED8, ZBTB12, ZBTB17, ZBTB2, ZBTB20, ZBTB38, ZBTB41, ZBTB42, ZBTB6, ZC3H12B, ZC3H13, ZC3H14, ZC3H15, ZCCHC7, ZDBF2, ZDHHC18, ZDHHC21, ZEB1, ZFC3H1, ZFHX3, ZFP1, ZFP36, ZFP36L2, ZFP62, ZFP69B, ZFP90, ZFPM1, ZFR, ZFTA, ZFX, ZFYVE1, ZFYVE16, ZG16B, ZGRF1, ZHX1, ZKSCAN8, ZMAT1, ZMAT3, ZMYM2, ZMYM4, ZMYND11, ZNF10, ZNF112, ZNF132, ZNF14, ZNF146, ZNF165, ZNF181, ZNF195, ZNF20, ZNF214, ZNF22, ZNF25, ZNF268, ZNF277, ZNF280C, ZNF292, ZNF30, ZNF33A, ZNF33B, ZNF350, ZNF354A, ZNF365, ZNF367, ZNF37A, ZNF420, ZNF425, ZNF441, ZNF449, ZNF487, ZNF488, ZNF501, ZNF507, ZNF518A, ZNF532, ZNF546, ZNF565, ZNF569, ZNF594, ZNF605, ZNF638, ZNF644, ZNF658, ZNF66, ZNF664, ZNF668, ZNF782, ZNF804A, ZNF84, ZNF845, ZNRF1, ZRANB3, ZSWIM4, ZYG11B, ZZZ3
